Paper: PMC3297690
Source: Rummagene, which extracts columns of genes from supplementary tables. Genes are given as human symbols even where the study used another organism, and not in the table's order.

Column: v1.xml-Table_4-Gene
Genes (11): PPIH, WWOX, ARMS2, HLA-C, MYH3, WNT5A, COL28A1, NMNAT3, ZSCAN23, ZNF331, GNAT3
